Gene lists read by software from the paper's tables and supplementary files (Rummagene). Names were converted to human gene symbols, whatever the organism studied; row order is not kept.

Genes (10): C12orf57, C2, C3, C4A, C5, C6, C7, C9, PLAC8, SUPT20H
Column: sensors-18-03587.nxml--Label
Caption: ground object categories. The number of different types of ground objects is shown in **Table 2**  Salinas dataset ground object type situationC1C2C3C4C5C6C7C8C9C10C11C12C13C14C15C16Total

Paper: PMC6210679
